Paper: PMC3985200
Source: Rummagene, which extracts columns of genes from supplementary tables. Genes are given as human symbols even where the study used another organism, and not in the table's order.

Column: IJG2014-165175.pdf-2-TF
Genes (10): CBFB E2F1 HAND1 NFKB1 PELP1 PTK7 SOX9 STAT6 USF2 ZIC3
